Paper: PMC13500460
Source: Rummagene, which extracts columns of genes from supplementary tables. Genes are given as human symbols even where the study used another organism, and not in the table's order.

Column: 41467_2026_75554_MOESM4_ESM.xlsx-Fig_5a-Gene
Genes (40): AMER1, APC, ARID1A, ASXL1, ATM, BAP1, BRAF, BRCA1, BRCA2, BRIP1, CCND1, CCNE1, CDH1, CDK6, CDKN2A, CHEK2, EGFR, ERBB2, FGFR2, IDH1, IDH2, JAK2, KIT, KRAS, MET, MSH6, MYC, NBN, NOTCH1, NRAS, PALB2, PDGFRA, PIK3CA, PPM1D, PTEN, RB1, SMARCA4, TERT, TET2, TP53
